Source: Rummagene, which extracts columns of genes from supplementary tables. Genes are given as human symbols even where the study used another organism, and not in the table's order.

Genes (1103): AAAS, AASDHPPT, AATF, ABAT, ABCA3, ABI2, ABLIM2, ACAP3, ACSL6, ACSS1, ADAM22, ADCK1, ADCY8, ADD1, ADD2, ADGRA1, ADGRB1, ADGRB3, ADGRG1, ADGRV1, ADHFE1, ADNP, AFDN, AFF3, AFG2A, AGAP2, AGAP3, AKAP1, AKAP6, AKAP8L, AKIRIN2, AKNAD1, AKT3, ALG10B, ALKBH2, ALKBH4, AMOTL2, AMZ1, ANAPC5, ANAPC7, ANKRD13B, ANKRD46, ANKRD6, ANO8, AP3M1, APBA1, APBA2, APBB2, APC2, APPBP2, ARFGAP2, ARHGAP39, ARHGAP5, ARHGEF10L, ARHGEF7, ARID1A, ARK2C, ARL6IP6, ARL8A, ARPP21, ARVCF, ASCC1, ASCL1, ASF1A, ASPSCR1, ASRGL1, ASXL3, ATAD2, ATCAY, ATOH7, ATP13A5, ATP1A3, ATP2B2, ATP6V0A2, ATP6V0E2, AURKB, AXIN2, B3GALT2, B3GAT1, B3GAT2, BAP1, BCAN, BCHE, BCL11B, BCL7A, BCOR, BCR, BEND7, BEST3, BIRC5, BLTP3A, BMP7, BPGM, BPTF, BRD7, BRINP3, BRIP1, BRMS1L, BRSK1, BRSK2, BRWD1, BSN, BTBD17, BUB3, BUD13, C12orf76, C14orf132, C2CD3, CACNG1, CACNG4, CACNG7, CADM2, CADM4, CALCOCO1, CAMSAP1, CAND2, CASK, CASKIN2, CASP9, CBLL1, CBR4, CBS, CBX1, CBX4, CBX5, CBX8, CCAR2, CCDC124, CCDC136, CCDC15, CCDC28B, CCDC62, CCND2, CCNE2, CCNF, CCNI2, CCT3, CCT7, CDC23, CDC25A, CDC25C, CDC34, CDC5L, CDC7, CDCA3, CDCA7, CDCA8, CDH1, CDH10, CDH20, CDH22, CDK4, CDK5R1, CDKAL1, CDKN1B, CDYL, CECR2, CELF3, CELSR3, CEP170, CEP295, CEP72, CEP83, CEP97, CFAP20, CHD3, CHD6, CHD7, CHKA, CHRM1, CHRNA4, CILK1, CIT, CKAP2, CKAP2L, CKAP5, CLASP2, CLIP2, CMTM5, CNOT6, CNP, CNTN1, CNTNAP5, COL20A1, COL9A1, CPLX2, CPSF6, CRB1, CRKL, CRMP1, CSE1L, CSMD1, CSMD3, CSNK1E, CSPG5, CTBP1, CTCF, CTNNA2, CTNND2, CTPS2, CTTNBP2, CTU2, CUEDC2, CUL3, CWC27, CXXC4, DAB2IP, DBF4, DCAF16, DCAKD, DCLK2, DCLRE1A, DCT, DCX, DDAH2, DDIAS, DDX51, DDX6, DEK, DENND5B, DGCR2, DGKB, DGKI, DHTKD1, DHX30, DHX35, DIP2B, DIPK1B, DIPK1C, DIRAS2, DISP3, DLL1, DLL3, DMAP1, DNAJC18, DNER, DNMT3B, DPF1, DPH1, DPP6, DPYSL4, DPYSL5, DRP2, DSCAM, DSCAML1, DSEL, DTD1, DTX1, DUS3L, DUSP26, DUSP28, DVL3, DYRK1B, E2F1, E2F2, EBF4, EDNRB, EEF2KMT, EEFSEC, EEPD1, EFCAB7, EFNA2, EHMT1, EI24, EID2B, ELAC2, ELAPOR2, ELAVL1, ELAVL2, ELAVL3, ELAVL4, ELF2, ELFN2, ELMO1, ELMO2, ENHO, ENOPH1, ENTR1, EPB41L5, EPC2, EPHA10, EPHB1, EPHB3, EPM2A, EPN2, ERAL1, ERBB3, ERBB4, ERI2, ESCO2, ETV1, EVI5L, EVL, EXD3, EXO1, EXOC1, EXOSC2, EZH2, FAAP100, FADS1, FADS2, FAM110A, FAM110B, FAM111B, FAM168B, FAM193A, FAM76B, FANCC, FANCD2, FBXL20, FBXO10, FBXO11, FBXO5, FBXW11, FBXW7, FBXW8, FCHSD2, FERMT1, FEZ1, FEZF2, FGF9, FGFBP3, FHL1, FHOD3, FLRT1, FMR1, FOXN2, FRMPD1, FRY, FTO, FUBP3, FUT9, FXYD6, FYN, FZR1, G2E3, GAB1, GABRQ, GADD45G, GAL3ST3, GART, GATAD2B, GBX2, GCDH, GDAP1, GDPD1, GET4, GFER, GINS2, GIT1, GLCCI1, GLIS2, GLOD4, GLRX5, GNAO1, GNAZ, GNG2, GOLM1, GPBP1, GPHN, GPKOW, GPM6A, GPR17, GPR173, GPR45, GPR61, GPRIN1, GPSM1, GPSM2, GPT2, GRHL1, GRIA2, GRIA4, GRID2, GRIK2, GRIK3, GRIK4, GSG1L, GSK3B, GSTA4, GSX1, GTF3C5, GUCA1B, H1-10, HCN3, HDAC4, HDAC5, HDIP1, HES4, HES5, HES6, HES7, HIP1, HIP1R, HIPK2, HIRA, HMGB2, HMGCR, HMGN2, HMGN5, HNRNPA0, HNRNPA1L2, HNRNPA2B1, HNRNPA3, HNRNPD, HNRNPH3, HNRNPL, HNRNPM, HNRNPR, HOXD3, HP1BP3, HPF1, HR, HRK, HSF2, IDH2, IFT140, IFT81, IGDCC3, IGSF11, IL17D, ILKAP, INA, INCENP, INHBC, INSM1, INTS9, ITPK1, JADE1, JADE3, JAKMIP1, JAKMIP2, JMY, JPH3, KATNIP, KCNA2, KCNA6, KCNAB3, KCNB1, KCNC1, KCND2, KCNH2, KCNH7, KCNH8, KCNIP2, KCNIP3, KCNJ10, KCNJ11, KCNK2, KCTD16, KCTD5, KDM1A, KDM3B, KDM4B, KHDRBS1, KHSRP, KIAA1549, KIF18A, KIF18B, KIF1A, KIF1B, KIF21A, KIF21B, KIF26A, KIF2A, KIF3A, KIF5C, KIFC1, KLF12, KLF15, KLHDC3, KLHL25, KLHL7, KMT5B, KMT5C, KNL1, KY, KYAT1, LAPTM4B, LARS1, LCORL, LGR5, LHFPL4, LHX1, LHX4, LIG3, LIN9, LINGO1, LINGO3, LLGL1, LMNB1, LMNB2, LMO1, LMTK3, LRATD2, LRFN2, LRFN4, LRP4, LRRC1, LRRC4, LRRC4B, LRRC8D, LRRN1, LRRN2, LRRTM1, LRRTM4, LSAMP, LSM14B, LTO1, MACIR, MACROH2A1, MAF1, MAGEH1, MAGI1, MAGI2, MAMLD1, MAP2, MAPK10, MAPK8IP1, MAPK8IP3, MAPRE1, MAPT, MARCKS, MARCKSL1, MARK1, MASP1, MAST1, MATR3, MAZ, MBD3, MBIP, MBTD1, MCCC1, MCF2L, MCM10, MCM7, MCPH1, MDC1, MEGF11, MEIS3, METTL9, MEX3A, MEX3B, MFF, MGAT5B, MICAL3, MIF4GD, MIS12, MKRN1, MKRN3, MLLT6, MLYCD, MMP15, MN1, MNX1, MPPED2, MRFAP1, MRFAP1L1, MRPS9, MSI1, MSL1, MTMR1, MTRFR, MTSS1, MTSS2, MXD4, MYBL1, MYCN, MYO10, MYO16, MYO7B, MYT1, NAA16, NAE1, NALF2, NAP1L4, NARS2, NASP, NCALD, NCAM1, NCAPD2, NCAPD3, NCAPG2, NCAPH, NCBP1, NCKAP5, NDUFV1, NECAB2, NECTIN1, NEIL3, NEU4, NEURL1B, NEUROD4, NF1, NFIA, NFIB, NFIX, NFRKB, NGDN, NICN1, NKAIN1, NKAIN4, NKD1, NKPD1, NKX2-2, NLGN2, NLGN3, NOG, NOL4, NOP56, NOTCH1, NOVA1, NOVA2, NOXO1, NPAS3, NPDC1, NPPA, NRARP, NRF1, NRSN1, NRXN1, NRXN2, NSD2, NSMCE4A, NSUN6, NTM, NTNG2, NTRK3, NUBP2, NUDT1, NUF2, NUP35, NUP42, NUP93, NVL, NXPH1, NXPH3, ODC1, OLFM1, OLIG1, OLIG2, ONECUT2, OPHN1, OR4N2, ORMDL3, OSBPL2, P2RX7, PAAF1, PACC1, PAK3, PAK5, PALM, PARP1, PARP11, PATZ1, PAX6, PBK, PBX1, PCCB, PCDH15, PCGF2, PCMTD2, PCSK2, PDE6D, PDE9A, PDSS1, PDZRN4, PEG3, PEMT, PEX5, PFAS, PFN2, PGBD1, PHACTR3, PHF12, PHF14, PHF21B, PHF6, PHGDH, PHLPP1, PHYHIPL, PIAS4, PID1, PIGM, PIK3C2B, PIK3R1, PIMREG, PINX1, PJA1, PKIA, PKMYT1, PKN3, PKP4, PLA2G6, PLCXD2, PLEKHG3, PLIN5, POC1A, POGK, POLA2, POLD3, POLR3B, POLR3E, POMT1, POU3F3, PPM1B, PPM1K, PPOX, PRCC, PRDM10, PRDM11, PRIM2, PRKD1, PRMT3, PRMT6, PRODH, PRPS1, PRPSAP1, PRPSAP2, PRSS27, PRTFDC1, PSAT1, PSD2, PSIP1, PSMD3, PSME3, PSME3IP1, PSPC1, PTBP2, PTCH1, PTGES2, PTGR3, PTK2, PTOV1, PTPRD, PTPRS, PUF60, QKI, QSOX2, QTMAN, R3HCC1, RAB11B, RAB11FIP4, RAB33A, RAB3A, RAB3B, RAB3C, RAB6B, RAB9B, RACGAP1, RAD51AP1, RADIL, RALGPS1, RALYL, RAP1GAP, RAP2A, RAPGEF4, RBBP6, RBM10, RBM17, RBM4, RBM4B, RBSN, RCC2, RCOR2, REEP1, RELN, REPIN1, REV3L, RFC3, RFC5, RFXAP, RGR, RGS12, RGS7, RGS7BP, RGS8, RGS9, RHBDL3, RHOBTB3, RHOT1, RIC3, RIC8B, RIMKLB, RIMS1, RIMS3, RMI1, RND1, RNF112, RNF146, RNF208, RNF220, RNF38, RNFT2, RO60, ROBO2, ROBO3, RPRD1A, RPRM, RPUSD4, RSBN1L, RTKN, RTKN2, RTN3, RUFY3, RUNDC3A, SAFB2, SALL3, SAMD1, SAMTOR, SART1, SART3, SATB1, SBK1, SCAI, SCAMP5, SCD5, SCHIP1, SCLT1, SCLY, SCML2, SCRIB, SCRN3, SCRT2, SDC3, SEMA3D, SEMA5B, SENP2, SENP7, SERP2, SEZ6, SEZ6L, SF3A2, SF3B2, SFPQ, SFT2D3, SGO1, SGO2, SGTA, SH3BP4, SH3YL1, SHANK2, SHISA7, SIAH1, SIM2, SIRT2, SIRT4, SLC16A9, SLC22A7, SLC24A3, SLC25A27, SLC25A44, SLC2A8, SLC8A3, SLC9A6, SLIT1, SLITRK1, SLITRK2, SMAP1, SMARCA4, SMARCB1, SMARCD1, SMARCD3, SMC2, SMPD3, SNCAIP, SNRK, SNRNP35, SNX4, SOX1, SOX11, SOX12, SOX13, SOX2, SOX3, SOX4, SOX5, SOX6, SOX8, SP2, SP4, SPAG9, SPC24, SPIN3, SPSB3, SPSB4, SPTAN1, SPTBN2, SRCIN1, SRGAP1, SRGAP3, SRPK2, SRPK3, SRR, SRRM4, SS18L1, SSBP3, ST6GAL2, ST7, ST8SIA3, STARD7, STAU2, STK25, STK32C, STMN1, STOX2, STRADA, STRBP, SVOP, SYCE2, SYNE2, SYT11, TACC2, TADA1, TAF4, TAFA5, TAGLN3, TAOK3, TAPT1, TARDBP, TBC1D10B, TBC1D14, TBKBP1, TCF12, TCF3, TCF4, TCF7L1, TDRKH, TECTA, TFAP4, THAP11, THAP2, THOP1, THRA, THTPA, TIA1, TIGD3, TJAP1, TLE3, TMCC1, TMCC2, TMEM108, TMEM169, TMEM170B, TMEM186, TMEM196, TMEM198, TMEM63C, TMEM74, TMEM79, TMEM94, TMEM97, TMPO, TMPRSS5, TMPRSS9, TMUB2, TNK2, TNR, TNRC6C, TOM1L2, TOP2B, TOPBP1, TOX3, TP73, TRA2B, TRAFD1, TRAIP, TRAK1, TRAP1, TRAPPC9, TRIM24, TRIM27, TRIM33, TRIM37, TRIM67, TRMT5, TRMT61B, TSC22D1, TSEN15, TSHR, TSPAN12, TSPAN3, TSPAN7, TSPYL4, TSTD2, TTBK1, TTF1, TTLL2, TTYH1, TTYH2, TUBA1A, TUBB2B, TUBGCP3, UBE2D2, UBE2E3, UBE2I, UBE2O, UBE2QL1, UBTF, UBXN2B, UCK1, UCP3, UIMC1, UNC13A, UNC5A, UNC80, UNK, UNKL, USP1, USP10, USP11, USP20, USP22, USP30, USP42, USP43, USP47, USP49, USP5, USP7, UST, VAX2, VEZF1, VIPR2, VPS26B, VPS37B, VPS4A, VPS72, VRK1, VSTM2B, WASF1, WASF3, WDR18, WDR6, WDR62, WIPI2, WIZ, WSB2, WSCD1, XKR4, XRCC2, YPEL1, YWHAQ, ZBED5, ZBTB17, ZBTB3, ZBTB33, ZBTB35, ZBTB47, ZBTB5, ZBTB8B, ZC3H18, ZC4H2, ZDHHC22, ZEB1, ZFP30, ZFP62, ZHX2, ZIM2, ZMIZ2, ZMYND11, ZNF100, ZNF140, ZNF177, ZNF195, ZNF2, ZNF205, ZNF213, ZNF219, ZNF235, ZNF253, ZNF286A, ZNF300, ZNF326, ZNF367, ZNF423, ZNF429, ZNF454, ZNF491, ZNF513, ZNF519, ZNF554, ZNF559, ZNF569, ZNF572, ZNF589, ZNF608, ZNF629, ZNF664, ZNF696, ZNF704, ZNF711, ZNF737, ZNF740, ZNF775, ZNF830, ZNF84, ZNF843, ZNF853, ZNF92, ZSCAN16, ZSWIM5, ZXDC
Column: GLIA-68-2613-s005.xlsx-ASCL1_Putative_Targets-Overlapping_Genes_ChIP-seq_8791_ASCL1_Assoc_Genes_vs_TCGA_RNA-seq_2136_Top_10_ASCL1-positively_Correlated_Genes
Caption: target genes, which included all the canonical ASCL1 target genes. See Supporting Information Tables **[Link]**  Table S4 Contains list of ASCL1 putative targets. Top 10% of genes that showed positive correlation (spearman coefficient) with ASCL1 expression in TCGA GBM patient samples and GBM ChIP targets were compared and listed the common genes  Click here for additional data file

Paper: PMC7587013
